Source: Rummagene, which extracts columns of genes from supplementary tables. Genes are given as human symbols even where the study used another organism, and not in the table's order.

Genes (5): CBS CTH GAPDH MAP1LC3B MPST
Column: JIMR-2026-3351382-s001.docx-0-Antibody_Name

Paper: PMC13673299
